Paper: PMC5495205
Gene lists read by software from the paper's tables and supplementary files (Rummagene). Names were converted to human gene symbols, whatever the organism studied; row order is not kept.

Column: pone.0179930.s001.docx-0-Delta_Ct; pone.0179930.s001.docx-0-BestKeeper; pone.0179930.s001.docx-0-NormFinder; pone.0179930.s001.docx-0-geNorm
Caption: The stability values calculated by geNorm, NormFinder, BestKeeper and Delta Ct are listed in **S1 Table**  Stability values calculated by geNorm, NormFinder, BestKeeper and Delta Ct programs.(DOCX)  Click here for additional data file
Genes (8): ACTN1, ALG9, GAPDH, HPRT1, LDHA, LSM1, TBCE, TRAF3IP2
